Gene lists read by software from the paper's tables and supplementary files (Rummagene). Names were converted to human gene symbols, whatever the organism studied; row order is not kept.

Genes (16): CAMTA1, CCR10, CSGALNACT1, HACD1, KRT1, LGALS1, LMNA, LPAR6, MRC2, NIBAN1, PHLDA1, PRNP, RGS1, SELL, SEMA5A, TRIM2
Column: 1471-2172-5-13.nxml--Symbol
Caption: shown to be highly selectively expressed on α4β7+ and α4β7- CD4+ T cells respectively [8,1**3**]  Surface expression of five gene products on β7+ versus β7- CD4+ T cellsGeneLAIR1KLRB1KLRG1NT5ESELL

Genes (5): KLRB1, KLRG1, LAIR1, NT5E, SELL
Column: 1471-2172-5-13.nxml--Unnamed_0
Caption: shown to be highly selectively expressed on α4β7+ and α4β7- CD4+ T cells respectively [8,1**3**]  Surface expression of five gene products on β7+ versus β7- CD4+ T cellsGeneLAIR1KLRB1KLRG1NT5ESELL

Paper: PMC476736
